Paper: PMC9753450
Gene lists read by software from the paper's tables and supplementary files (Rummagene). Names were converted to human gene symbols, whatever the organism studied; row order is not kept.

Column: JCMM-26-6032.nxml--Gene
Caption: analysed by the 2−ΔΔCt method, with ribosomal protein S29 used at the housekeeping gene. 2**1**  Primer sequences for qPCR analysesGrp78IRE1H2‐kbATF6PERKATF4IL‐6CCL2CCL4CCL5TNFCXCL1RPS29
Genes (10): ATF4, ATF6, CCL2, CCL4, CCL5, CXCL1, EIF2AK3, ERN1, RPS29, TNF
